Paper: PMC8285425
Gene lists read by software from the paper's tables and supplementary files (Rummagene). Names were converted to human gene symbols, whatever the organism studied; row order is not kept.

Column: 41598_2021_Article_93951.nxml--Target_gene
Caption: (TBP) and beta glucuronidase (GUSB) taken as housekeeping genes and calculated by using the **2**  Taqman assays used for RT-qPCRBGLAPCOL1A1GAPDHGUSBHprtSox2SPARCTbp
Genes (5): SPARC GAPDH GUSB BGLAP COL1A1
